Source: Rummagene, which extracts columns of genes from supplementary tables. Genes are given as human symbols even where the study used another organism, and not in the table's order.

Genes (934): AACS AASDH ABCB8 ABHD17B ABHD5 ABI3BP ACAA1 ACAD10 ACE ACOT9 ACP1 ACSL1 ACTN3 ACTR1B ADO ADORA1 ADORA2A ADSL ADSS2 AGPAT1 AIRIM ALAD ALDH2 ALG10B ALKBH1 ALKBH8 ALS2 AMBRA1 ANKFY1 ANKHD1 ANO10 AP1B1 AP1G1 AP2A1 AP3M1 AP3S2 AP5M1 APCDD1 APOOL AQP11 AQR AREL1 ARFGEF2 ARHGAP10 ARID3B ARL5A ARMC1 ARMC8 ARNT2 ARRDC3 ARSA ARSI ASB6 ASB7 ASXL1 ATAD1 ATAD2B ATG13 ATG2B ATG5 ATN1 ATP1B1 ATP5F1A ATP5MC3 ATP6V1B2 ATP6V1C1 ATP6V1D ATP6V1H ATP9A ATPSCKMT AURKAIP1 BABAM2 BAG6 BATF2 BCAS4 BCL9L BCLAF3 BFAR BIRC5 BKGD BLZF1 BMP7 BPNT2 BRAP BRCA1 BRI3BP BTAF1 BTBD10 BTF3L4 C11orf58 C11orf68 C17orf75 C2orf42 CA11 CA3 CACNA1S CACNB1 CACNB3 CADM3 CADM4 CAMTA2 CAVIN1 CC2D1B CCAR2 CCDC102A CCDC107 CCDC112 CCDC127 CCDC146 CCDC158 CCDC174 CCDC28B CCDC85B CCDC90B CCM2 CCND1 CCNT1 CCP110 CD46 CDC40 CDC42EP3 CDC50A CDC7 CDH15 CDH20 CEMIP2 CEP120 CEP131 CEP43 CEP57 CEP63 CEP76 CEP89 CEP97 CES3 CFAP20 CFAP298-TCP10L CFLAR CHD5 CHD8 CHIC2 CHMP2B CHRD CHRDL1 CHUK CIDEA CISD1 CKAP5 CKM CLASRP CLIC3 CLIP3 CLIP4 CLN6 CMBL CNEP1R1 CNKSR1 CNN3 CNP CNRIP1 CNST COL21A1 COPA COQ4 COQ5 COQ6 CORO6 COX4I2 COX7A2 COX7A2L CPD CPEB3 CPSF2 CPXM2 CRLS1 CSGALNACT2 CSNK1G1 CSPG4 CSTF2 CTSF CUL7 CXCL8 CYB5B CYCS CYRIB CYTH2 DBF4 DBNDD2 DCP1A DCP2 DCTN6 DCUN1D3 DDRGK1 DDX18 DERL1 DET1 DHRS4 DHX35 DHX38 DHX8 DIRAS3 DLAT DLD DLST DNAI1 DNAJA2 DNAJC11 DNAJC2 DNAJC27 DNM2 DPP3 DPY30 DRAP1 DSTYK DTNBP1 DTX4 DUSP5 DUSP8 EAF1 ECI2 ECT2 EDF1 EEF1B2 EEIG2 EFCC1 EIF3G EIF3M EIF4EBP1 EIF5A EIF5B ELOVL6 EMILIN3 ENOX1 ERCC3 ERG28 ERGIC3 ERLEC1 ESF1 ESRRA EVC EXOC6 EXOC7 EXOC8 EXOSC9 EYA3 FAABTP FADS2 FAM120B FAM131A FAM171A2 FAM180A FAM180B FAM220A FAM234B FAM50A FAM91A1 FAS FASTKD2 FBP1 FBXL14 FBXO28 FBXO3 FBXO30 FBXO38 FBXO6 FGF6 FHL5 FIBP FICD FITM2 FKBP8 FLOT2 FMO1 FOXO4 FOXP4 FRMD4A FXYD1 FZD10 FZD4 FZD5 G0S2 GABARAPL1 GADD45B GADD45G GAL3ST3 GALC GALNT17 GAMT GAPDH GAPVD1 GAREM2 GAS2 GATAD1 GBP6 GCH1 GCLC GDAP1 GDF9 GFM1 GFM2 GGNBP2 GHITM GHR GJC2 GLYR1 GMDS GNB2 GNL3 GNPDA2 GOT1 GPC4 GPCPD1 GPD1L GPR63 GPS1 GRAMD1B GREP1 GRHPR GRK2 GTF2B GTF3C2 GTF3C3 GTF3C4 GYG2 HABP2 HACL2 HARS2 HBP1 HCCS HDAC11 HDGF HDGFL2 HDHD2 HEATR6 HECTD1 HGS HIPK4 HMGA1 HMGCR HMGN4 HMGXB4 HMOX1 HNRNPD HNRNPDL HNRNPR HOMER3 HORMAD1 HOXB5 HOXB6 HPS6 HRAS HSD11B1L HSPA1L HSPA5 HSPA9 HSPB6 HSPBAP1 HTRA2 HUNK HYCC1 IDH2 IDH3A IDI1 IFT54 IGFALS IGFBP5 IL1RAP ILK ILKAP IMMT IMP4 IMPA1 ING1 INO80B INPPL1 INSIG2 INTS10 INTS11 INTS14 INTS9 IP6K1 IPO4 IQSEC1 IRF2 IRGQ ITGA8 ITIH5 JPH4 JSRP1 KATNBL1 KBTBD7 KCNA7 KCNH2 KCNIP3 KCNQ4 KCNT1 KCTD5 KCTD6 KDELR1 KDM1A KDM5A KGD4 KIAA1755 KIFBP KLHL2 L1TD1 LARS2 LBX1 LDHD LEP LETM2 LGALS12 LIG4 LIMS2 LIN7B LIN7C LMF1 LPIN1 LPL LRFN1 LRP5 LRTM1 LRWD1 LSMEM1 LSMEM2 LTC4S LTF LYAR LYPLA1 LYSMD3 LZTFL1 LZTS2 LZTS3 M6PR MACROD1 MAD2L1BP MAFA MAK16 MAMDC4 MAMSTR MANSC4 MAP1LC3C MAP3K7CL MAPK3 MAPK8 MAPRE2 MATN2 MCM3AP MCUR1 MDGA1 MDH1 MDH2 ME2 MEAK7 MECP2 MED1 MED23 METTL15 METTL9 MFAP3 MFGE8 MFN1 MIEF2 MIX23 MKKS MMAA MMUT MOCS3 MPHOSPH10 MRAP2 MRAS MRFAP1 MRPL23 MRPL35 MRPL44 MRPS10 MRPS22 MRPS28 MRS2 MTCH2 MTERF1 MTFMT MTFP1 MTHFD1L MTHFD2 MTMR6 MTO1 MTPN MTRF1 MYL9 MYOC MYSM1 MZT2A NANS NAP1L2 NAPG NARS1 NAXE NBR1 NCBP1 NCEH1 NCK2 NCOA2 NDUFA10 NDUFAF1 NDUFAF5 NDUFAF7 NDUFS1 NDUFS2 NELFCD NFE2L3 NGFR NIPA2 NLRP3 NMD3 NMNAT2 NMRAL1 NMRK1 NNT NOC3L NOL6 NOL8 NOLC1 NPAT NPDC1 NRBF2 NRDE2 NRG2 NSF NSMCE4A NSRP1 NUCB1 NUDCD1 NUDT14 NUDT19 NUDT21 NUDT7 NUFIP1 NUP133 NUP153 NUP35 OBSL1 OGFR OLFML2A OLFML2B OPA1 OPRL1 OXNAD1 PACSIN2 PAK1IP1 PALM PAXX PCBP2 PCBP4 PCGF2 PDCD1LG2 PDE2A PDGFRL PDHA1 PDHX PDPK1 PER2 PEX2 PGAM2 PGAP1 PHACTR4 PHAX PHB2 PHF1 PHF10 PHKG2 PHOSPHO2 PHTF1 PIGW PIK3C2G PIK3C3 PIK3CB PIK3R4 PITPNM1 PITPNM3 PITX1 PLB1 PLBD1 PLCB3 PLCD3 PLEKHA6 PLEKHB2 PLIN1 PLPP7 PLSCR4 PNO1 PNPLA8 POLK POLL POLR2F POLR2I POLR2J2 POLR2M POMGNT1 PPFIA1 PPM1G PPP1CB PPP1R1B PPP1R21 PPP1R3D PQBP1 PRDM2 PRDX3 PRELID3B PRELP PRPF19 PRPSAP1 PRR36 PSAT1 PSEN2 PSMB5 PSMC5 PSME4 PSMG4 PTGR1 PTGR3 PTK6 PTPRU PUM3 QRSL1 QTRT1 RAB30 RAB3GAP1 RABEP2 RABGEF1 RAD23A RAD54L2 RAMP1 RANBP1 RASA4 RBM12B RBM42 RBM7 RBMS2 RC3H2 RCCD1 RCSD1 RECQL5 RFC2 RGS19 RHOBTB1 RHOQ RHOT1 RING1 RIOK1 RNASEH2B RNASEK RNF122 ROM1 RPAP1 RPH3AL RPL23A RPL24 RPL26 RPL27 RPL31 RPL35 RPL37 RPL38 RPL4 RPL6 RPL7 RPL7A RPN2 RPS11 RPS13 RPS2 RPS20 RPS23 RPS25 RPS27 RPS28 RPS3 RPS5 RPS7 RRAS RRP1 RRP1B RTKN RTN4IP1 SAMD8 SAP18 SARAF SATB1 SC5D SCARB1 SCOC SDHD SEC14L2 SEC23IP SEPTIN1 SEPTIN10 SERPINF1 SF3B1 SFMBT1 SFRP5 SGCA SGCD SGCE SGCG SHARPIN SIRT3 SIX5 SKIC2 SLC12A6 SLC15A4 SLC16A1 SLC16A6 SLC1A1 SLC25A12 SLC25A15 SLC25A51 SLC27A1 SLC27A4 SLC29A1 SLC2A13 SLC31A1 SLC35G1 SLC36A1 SLC39A9 SLC41A1 SLC44A1 SLC44A2 SLC8B1 SLITRK5 SLN SMARCB1 SMARCC1 SMIM7 SMOC1 SMOC2 SMYD5 SNCAIP SNRPC SNRPD2 SNW1 SNX33 SOD2 SOS1 SPATA24 SPG11 SPIDR SPIRE1 SPRTN SPSB2 SRP54 SRPK3 SSB SSBP2 SSR4 SSU72 ST20-MTHFS ST3GAL2 ST3GAL4 ST8SIA5 STBD1 STEAP3 STUB1 STX6 STXBP5L STYXL2 SULT1A3 SUPV3L1 SUSD4 SVEP1 SYNGR2 SYNJ1 SYTL1 TADA2A TAF1B TAF4B TAF9 TARS1 TBC1D1 TBC1D22A TBCA TBKBP1 TCEA1 TCEA2 TCEA3 TCEAL1 TCIM TCTN1 TEAD4 TECR TEFM TENT2 TENT5C TESC TESK1 TFAM TFRC TGDS THOC1 TIMM21 TIMM23 TIMM8A TIPIN TKTL2 TM9SF3 TM9SF4 TMA16 TMEM107 TMEM139 TMEM161B TMEM209 TMEM223 TMEM243 TMEM41A TMEM41B TMEM52 TMEM63A TMEM67 TMEM87A TMOD4 TMT1B TMTC3 TNIK TNNC2 TNNI2 TNNT3 TOGARAM1 TOMM20 TOMM40L TOR1AIP1 TP53INP2 TPD52L2 TPK1 TPM1 TPM2 TPMT TPP2 TPT1 TRAF4 TRAPPC13 TRAPPC8 TRARG1 TRIM28 TRIM3 TRIM39 TRIOBP TRMT10C TRMT6 TSC2 TSC22D3 TSEN54 TSNAXIP1 TSPAN12 TSPAN7 TSPYL2 TSTD2 TTC9C TTI2 TTLL5 TTPAL TUBA4A TUBGCP6 TUFT1 TXNRD1 UBA52 UBE2F UBE2L6 UBE2QL1 UBE2V2 UBE4A UBL5 UGP2 UHMK1 UNC119 UNC5CL UNC93A UPF3B UQCC3 UQCC6 UQCRC2 UQCRFS1 URI1 USB1 USP38 VARS1 VEZT VGLL2 VPS39 VRK2 VSTM4 VWA7 WASHC1 WDR1 WDR17 WDR55 WDR89 WNT5B WNT6 XPOT XPR1 XRN2 YBX2 YEATS4 YRDC ZBED5 ZBTB47 ZBTB8A ZC3H13 ZC3H7A ZDHHC1 ZDHHC14 ZDHHC20 ZMAT3 ZMIZ1 ZMYM5 ZNF146 ZNF24 ZNF300 ZNF326 ZNF383 ZNF407 ZNF518B ZNF519 ZNF581 ZNF606 ZNF609 ZNF629 ZNF655 ZNF674 ZNF75D ZNF821 ZRANB3 ZSCAN12 ZSCAN20
Column: 41598_2022_27016_MOESM2_ESM.xlsx-Sheet1-Gene_name; 41598_2022_27016_MOESM3_ESM.xlsx-Sheet1-Gene_name
Caption: a variable number of associated genes across FA (1022 genes in total, Supplementary Table **S1**)  Supplementary Table S1

Genes (253): AACS AASDH ABCB8 ABHD5 ACAA1 ACAD10 ACE ACOT9 ACSL1 ADO ADORA1 ADORA2A ADSL ADSS2 AGPAT1 ALDH2 AMBRA1 AP2A1 ARNT2 ARSA ARSI ASXL1 ATAD1 ATG13 ATP1B1 ATP5F1A ATP5MC3 ATP6V1B2 ATP6V1C1 ATP6V1D ATP6V1H ATP9A BPNT2 BRCA1 CCND1 CES3 CFLAR CHD5 CHD8 CHUK CKM CLN6 CMBL CNEP1R1 CNP COQ5 COQ6 COX15 COX4I2 COX7A2 COX7A2L CRLS1 CSPG4 CXCL8 CYB5B DCTN6 DDX18 DHRS4 DHX35 DHX38 DHX8 DIRAS3 DLAT DLD DLST DNAJC27 DNM2 ECI2 EIF4EBP1 EIF5B ELOVL6 ERCC3 ERG28 ESRRA EXOC7 EXOSC9 FADS2 FAM120B FBP1 FGF6 FITM2 FLOT2 FMO1 FOXO4 FZD10 FZD4 G0S2 GADD45B GAL3ST3 GALC GAMT GCH1 GCLC GDAP1 GFM1 GFM2 GHR GLYR1 GMDS GNB2 GNL3 GOT1 GPC4 GPCPD1 GRHPR HACL2 HMGA1 HMGCR HRAS HSD11B1L HSPA5 HTRA2 HYCC1 IDH2 IDH3A IDI1 IGFBP5 ILK IMPA1 INPPL1 INSIG2 IP6K1 LARS2 LDHD LEP LGALS12 LMF1 LPIN1 LPL LRP5 LTC4S LYPLA1 MAPK3 MAPK8 MDH1 MDH2 ME2 MECP2 MED1 MED23 MFN1 MMAA MMUT MOCS3 MRAS MTHFD1L MTHFD2 MTMR6 NANS NAXE NCEH1 NCOA2 NDUFA10 NDUFAF1 NDUFAF7 NDUFS1 NDUFS2 NGFR NMNAT2 NMRK1 NNT NRG2 NSF NUDT14 NUDT19 NUDT7 OPA1 PDE2A PDHA1 PDHX PDPK1 PER2 PEX2 PGAM2 PGAP1 PHB2 PIGW PIK3C2G PIK3C3 PIK3CB PIK3R4 PITPNM1 PITPNM3 PLB1 PLBD1 PLCB3 PLCD3 PLEKHA6 PLIN1 PNPLA8 PPP1CB PRPF19 PRPSAP1 PSAT1 PSMC5 PTGR1 PTGR3 PTK6 RAB30 RECQL5 RFC2 RHOQ RHOT1 RNASEH2B RPH3AL RRAS SAMD8 SC5D SCARB1 SDHD SERPINF1 SIRT3 SKIC2 SLC16A1 SLC27A1 SLC27A4 SLC29A1 SLC44A1 SLC44A2 SLC8B1 SMARCC1 SNW1 SOS1 SRP54 ST3GAL2 ST3GAL4 ST8SIA5 STUB1 STXBP5L SUPV3L1 SYNJ1 TAF9 TBC1D1 TEAD4 TEFM TESC TFRC TGDS TKTL2 TNNT3 TPK1 TPMT TSC2 TUBA4A TXNRD1 UGP2 UQCC3 UQCRC2 UQCRFS1 VARS1 WASHC1 WNT5B WNT6
Column: 41598_2022_27016_MOESM3_ESM.xlsx-Sheet1-Metabolic_gene_labels_unified_to__lipidic_carbohydrate_amino_acid_nucleic_acid_metabolism
Caption: lipid metabolism, TFs or co-factors, and novel genes (including long non-coding RNAs) (Supplementary Table **S2**)  Supplementary Table S2

Genes (57): ARID3B ARNT2 BATF2 BLZF1 CAMTA2 DNAJC2 ESRRA FOXO4 FOXP4 GATAD1 HBP1 HMGXB4 HOXB5 HOXB6 IRF2 LBX1 LTF LYAR MAFA MECP2 MYSM1 NFE2L3 NOTO PHTF1 PITX1 PRDM2 SATB1 SIX5 SMARCC1 TADA2A TEAD4 TFAM TSC22D3 YBX2 YEATS4 ZBED5 ZBTB47 ZBTB8A ZFP37 ZMAT3 ZMIZ1 ZNF146 ZNF24 ZNF300 ZNF326 ZNF383 ZNF407 ZNF518B ZNF581 ZNF606 ZNF609 ZNF629 ZNF655 ZNF674 ZNF75D ZSCAN12 ZSCAN20
Column: 41598_2022_27016_MOESM3_ESM.xlsx-Sheet1-AnimalTFDB3_0
Caption: lipid metabolism, TFs or co-factors, and novel genes (including long non-coding RNAs) (Supplementary Table **S2**)  Supplementary Table S2

Genes (73): ASXL1 ATN1 AURKAIP1 BCL9L BIRC5 BRCA1 BTAF1 CAVIN1 CCAR2 CCDC85B CCND1 CCNT1 CHD8 CHUK DPY30 DRAP1 EDF1 ERCC3 ERN1 ESF1 EYA3 FBP1 FHL5 GNL3 GRHPR GTF2B HDAC11 HDGF HDGFL2 HMOX1 HNRNPD ILK KCNIP3 KDM1A KDM5A LGALS12 LPIN1 MED1 MED23 MTPN NCOA2 NELFCD NLRP3 NPAT NRBF2 NSMCE4A PCGF2 PER2 PEX2 PHF1 PHF10 PQBP1 RECQL5 RING1 SAP18 SFMBT1 SIRT3 SLC25A15 SMARCB1 SNW1 SSBP2 TAF1B TAF4B TAF9 TCEA1 TCEA2 TESC TNNI2 TRIM28 TSPYL2 URI1 VGLL2 XRN2
Column: 41598_2022_27016_MOESM3_ESM.xlsx-Sheet1-AnimalTFDB3_0_TF-Cofactors
Caption: lipid metabolism, TFs or co-factors, and novel genes (including long non-coding RNAs) (Supplementary Table **S2**)  Supplementary Table S2

Genes (107): AACS AASDH ABHD5 ACAA1 ACAD10 ACOT9 ACSL1 ADORA1 AGPAT1 ALDH2 AP2A1 ARNT2 ARSA ARSI ATP5F1A BPNT2 BRCA1 CES3 CLN6 CNEP1R1 COQ5 COQ6 CRLS1 DCTN6 DHRS4 DLD ECI2 ELOVL6 ERG28 ESRRA FADS2 FAM120B FGF6 FITM2 G0S2 GAL3ST3 GALC GHR GMDS GOT1 GPC4 GPCPD1 GPD1L HMGCR HTRA2 HYCC1 IDI1 IMPA1 INPPL1 INSIG2 IP6K1 LEP LGALS12 LMF1 LPIN1 LPL LRP5 LTC4S LYPLA1 MAPK3 MECP2 MED1 MED23 MMAA MMUT MTMR6 NANS NCEH1 NCOA2 NRG2 NUDT14 NUDT19 NUDT7 PER2 PEX2 PGAP1 PIGW PIK3C2G PIK3C3 PIK3CB PIK3R4 PITPNM1 PITPNM3 PLB1 PLCB3 PLCD3 PLEKHA6 PLIN1 PNPLA8 PPP1CB PRPF19 PTGR1 PTGR3 SAMD8 SC5D SCARB1 SLC16A1 SLC27A1 SLC27A4 SLC44A1 SLC44A2 ST3GAL2 ST3GAL4 ST8SIA5 SYNJ1 TEAD4 TXNRD1
Column: 41598_2022_27016_MOESM3_ESM.xlsx-Sheet1-Lipid_metabolism_only
Caption: lipid metabolism, TFs or co-factors, and novel genes (including long non-coding RNAs) (Supplementary Table **S2**)  Supplementary Table S2

Genes (45): AACS AASDH ABHD5 ACAA1 ACAD10 ACOT9 ACSL1 AGPAT1 ALDH2 ARNT2 BRCA1 DLD ECI2 ELOVL6 ESRRA FADS2 FAM120B G0S2 GHR HACL2 HMGCR LEP LPIN1 LPL LTC4S LYPLA1 MAPK3 MED1 MED23 MMAA MMUT NCOA2 NUDT19 NUDT7 PER2 PEX2 PLCB3 PNPLA8 PTGR1 PTGR3 SC5D SLC27A1 SLC27A4 TEAD4 TXNRD1
Column: 41598_2022_27016_MOESM3_ESM.xlsx-Sheet1-Fatty_acid_metbolism_only
Caption: lipid metabolism, TFs or co-factors, and novel genes (including long non-coding RNAs) (Supplementary Table **S2**)  Supplementary Table S2

Genes (32): ACOT9 ACTN3 ATP1B1 ATP5F1A ATP5MC3 ATP6V1B2 CYCS DLAT GALC GAMT GMDS HMGCR ITIH5 LMF1 MACROD1 NDUFS1 NDUFS2 NUDT7 OPA1 PDE2A PDHA1 PGAM2 POMGNT1 PRPSAP1 RAMP1 RNASEH2B RPN2 SDHD ST3GAL2 ST3GAL4 ST8SIA5 TEFM
Column: 41598_2022_27016_MOESM3_ESM.xlsx-Sheet1-Carbohydrate_metabolism_only
Caption: lipid metabolism, TFs or co-factors, and novel genes (including long non-coding RNAs) (Supplementary Table **S2**)  Supplementary Table S2

Genes (12): ACAA1 ADO DLD DLST GOT1 LARS2 MDH1 MDH2 MMUT PDHA1 PDHX VARS1
Column: 41598_2022_27016_MOESM3_ESM.xlsx-Sheet1-Amino_acid_metabolism_only
Caption: lipid metabolism, TFs or co-factors, and novel genes (including long non-coding RNAs) (Supplementary Table **S2**)  Supplementary Table S2

Genes (250): ALKBH1 ALKBH8 AQR ARID3B ARNT2 ASXL1 ATG5 ATN1 AURKAIP1 BABAM2 BATF2 BCL9L BIRC5 BRCA1 CAMTA2 CAVIN1 CC2D1B CCAR2 CCDC85B CCND1 CCNT1 CDC40 CDC7 CHD5 CHD8 CLASRP COX7A2L CPSF2 CSTF2 DCP1A DCP2 DDX18 DHX35 DHX38 DHX8 DNAJC2 DPY30 DRAP1 EAF1 EDF1 ERCC3 ESF1 ESRRA EXOSC9 EYA3 FAM120B FBXO6 FOXO4 FOXP4 GPS1 GTF2B GTF3C2 GTF3C3 GTF3C4 HARS2 HBP1 HDAC11 HDGF HDGFL2 HNRNPD HNRNPDL HNRNPR HORMAD1 HOXB5 HOXB6 IMP4 INTS10 INTS11 INTS14 INTS9 IRF2 KCNIP3 KDM1A KDM5A LARS2 LBX1 LIG4 LPIN1 LRWD1 LTF MAFA MAK16 MAMSTR MAPK3 MCM3AP MECP2 MED1 MED23 METTL15 MOCS3 MPHOSPH10 MRPL44 MTERF1 MTFMT MTO1 MYSM1 NARS1 NCBP1 NCOA2 NELFCD NFE2L3 NLRP3 NOL6 NOL8 NOLC1 NPAT NRBF2 NSMCE4A NSRP1 NUDT21 NUFIP1 NUP133 NUP153 NUP35 PAXX PCBP2 PCGF2 PDPK1 PER2 PGAP1 PHAX PHB2 PHF1 PHF10 PHTF1 PIK3C2G PITX1 PNO1 POLK POLL POLR2F POLR2I POLR2J2 POLR2M PPP1R1B PQBP1 PRDM2 PRPF19 PSMC5 PSME4 QRSL1 QTRT1 RAD23A RBMS2 RECQL5 RFC2 RING1 RIOK1 RNASEH2B RNASEK RPAP1 RPL23A RPL24 RPL26 RPL27 RPL35 RPL37 RPL38 RPL4 RPL6 RPL7 RPL7A RPS11 RPS13 RPS2 RPS25 RPS28 RPS3 RPS5 RPS7 RRP1 RRP1B SAP18 SATB1 SF3B1 SFMBT1 SIX5 SKIC2 SMARCB1 SMARCC1 SNRPC SNRPD2 SNW1 SPATA24 SPIDR SPRTN SRPK3 SSB SSBP2 SSU72 STUB1 SUPV3L1 TADA2A TAF1B TAF4B TAF9 TARS1 TCEA1 TCEA2 TCEA3 TCEAL1 TEAD4 TEFM TENT2 TFAM THOC1 TIPIN TMEM161B TP53INP2 TRIM28 TRMT10C TRMT6 TSC2 TSEN54 TSPYL2 TTLL5 TXNRD1 UBE2L6 UBE2V2 UBL5 UHMK1 UPF3B URI1 USB1 VARS1 VGLL2 WDR55 XPOT XRN2 YBX2 YEATS4 YRDC ZBTB47 ZBTB8A ZMIZ1 ZMYM5 ZNF24 ZNF300 ZNF326 ZNF383 ZNF407 ZNF518B ZNF581 ZNF606 ZNF629 ZNF75D ZNF821 ZRANB3 ZSCAN12 ZSCAN20
Column: 41598_2022_27016_MOESM3_ESM.xlsx-Sheet1-Nucleic_acid_metabolism_only
Caption: lipid metabolism, TFs or co-factors, and novel genes (including long non-coding RNAs) (Supplementary Table **S2**)  Supplementary Table S2

Paper: PMC9834388
